Paper: PMC4025965 (part 2 of 3)
Gene lists read by software from the paper's tables and supplementary files (Rummagene). Names were converted to human gene symbols, whatever the organism studied; row order is not kept.

Column: NIHMS551112-supplement-5.xlsx-S_Data_4-Unnamed_14
Caption: variants in EGFR, ERRB2, ERBB3, and other genes is shown in (Fig. 5c and **Supplementary Data 16**)
Genes (2194): ZBBX, KRTAP5-1, MYO6, NAP1L4, RGS9BP, MARS2, BRMS1, PDE5A, MSS51, CHI3L1, SMC5, ANXA7, SLC60A1, CDKN3, ZNF558, INPP5J, CCDC191, CATSPER2, YEATS2, FBXO39, DOK1, EPS8L3, ENOSF1, TM4SF18, POTED, DONSON, KRTAP10-11, SLC52A1, ANKRD20A1, SLCO4C1, CFAP251, XAF1, NAT1, IGSF10, LARGE2, AADAC, PRSS12, TCF7, GJA1, EIF2AK1, IQCE, TUBGCP3, APOC1, PDCD2L, FAM186B, TMCO4, LRRC20, SLC38A12, ZC3H12D, ERMAP, ZBP1, EME1, UNG, EGFL8, ARHGAP15, SLC22A16, CASP5, APOBEC3G, ZFP69B, PSKH2, NPSR1, ZNF169, ATG4C, TEKTL1, ERAP1, EHBP1L1, CST7, BBS7, MS4A2, GLYATL1, CRKL, PRDM7, GCNT3, NENF, SLCO1B1, AKR7A2, TBC1D31, FAM168B, TJAP1, FLRT3, FCRL6, ITGB6, MGAM, SLC12A8, MED4, PCDHA10, ACTL7B, PIK3C2A, AZU1, VILL, BBS5, B3GNT4, TMOD3, ERCC3, PDPK1, RIPPLY3, NCF1, C1QTNF12, MON1B, CALML3, PASK, TMLHE, PEX12, ITPRIPL1, VPS28, MKI67, PSD4, ARMC3, PNLIPRP3, RGS9, SLC34A1, ATF5, PMF1, MYBPH, KCNK16, PEX11G, CES2, ASB15, CCNP, COMMD2, RDX, LRTM1, FARP2, ITGAV, PRAMEF12, PRIMPOL, PRC1, PUM3, H3C1, ASB18, SLC35B2, CDK5RAP1, GSTM2, GPR156, EPN3, HINT3, CD1A, HAL, ACOXL, CTNS, POLR3D, UPK3A, MATN4, REG3G, C7, MYBPC2, PSEN2, CUL7, MST1R, CYP26C1, MMP10, SCUBE2, SACM1L, PRAMEF4, MPG, NMRAL1, FLG, GLT6D1, TEKT3, EFCAB7, BOC, CARD6, ZNF862, RBBP8, TFPI2, ANKRD6, KRT33A, CDK5RAP2, DSCC1, SETD4, TMCO1, SYT15, CCDC146, ATP6V1C2, TNNT2, MAN2B1, GPRC5D, HAVCR1, CYP4B1, RABL2A, MT1X, DHDDS, CGNL1, ALPK2, EPSTI1, FAM162A, RDH12, PMFBP1, TRIM16, NF1, PML, CLIC2, PARP2, FAH, EXOSC9, BNIP1, FLII, DEFB1, TMC5, ACBD6, CHRNA1, GAL3ST2, COQ5, CASP10, UGT2B4, PDCD1LG2, ALG1, NVL, MMP9, TINAG, MARVELD2, NBPF15, CCT6B, BDP1, C2CD5, CIDEB, FAM177B, ERCC1, SLC39A5, DDTL, PKD2L1, MEAK7, ACTRT1, ZNF429, AP1G2, SNX18, CRAT, CIB4, TMC3, ZC3H14, ZNF776, ART3, CHMP2B, PM20D1, RHCG, HRG, TMEM38A, UTRN, TRIM55, RHBDL1, MAGEC1, TAS2R8, SLC6A16, ALDH9A1, MYO3A, CEP55, MRO, PPP1R3A, ARHGAP24, TMPRSS3, UBA3, CRYGD, MED22, ZNF114, CATSPER1, SPINT4, MFSD6L, MYOF, KCNK18, TAS2R19, PCDHGA5, SLC6A3, TRPC1, MAPK10, ZNF780B, GBF1, BSND, HK3, TICAM2, ZP4, ADAM8, GBP5, BBS9, EFHB, KRTAP27-1, AVIL, GMPR, TUT1, UTP14C, ASPDH, SMTNL1, RPN2, NUAK2, MMP8, UBE4B, DOK2, PRB4, RGS6, LGALS3BP, CST9, PKHD1L1, GGT1, CHD1L, MBOAT2, CDH26, EDEM1, CCHCR1, JAML, ADRB3, PCDHA13, OAT, AGL, ZNF277, PALB2, HEXA, AFG2A, KRT3, SACK1D, ASB2, LIMA1, SLFN11, CFHR1, ARHGAP10, ABCA1, DMBT1, CAPS2, INCA1, MAP3K5, SLC26A2, AARSD1, ATP10D, TMIE, MGST2, RPAIN, ANPEP, MIF4GD, MICAL1, CLEC12A, TLR1, TRMT10B, CPSF1, ECM2, REV3L, OTOA, MRPS33, ZNF488, CPZ, GPR137B, PIR, NEBL, LAMB4, PLEK, TSSK1B, GSTA3, BCCIP, CPA1, ACAD10, MED17, H6PD, SEC23B, ICAM4, RAP1GAP, CCDC74A, CIMAP1C, SNX19, NEK9, ANGPTL3, LIMS2, CEP290, TGM7, NLRP10, KRT24, IDH3A, FMO5, CNPY2, GSTA1, STEAP4, FAS, HEPACAM2, ZNF823, ESPL1, ZXDA, CEP63, MAP3K10, LALBA, ZNF175, DLEC1, ZNF80, UGT2B7, ZCCHC4, TAS1R2, ELN, IL3RA, RASGRP3, A1BG, BAZ1A, TNS1, TRAP1, WDR35, TOM1L1, PAPSS1, POLR3A, TSNARE1, ITGA10, BCAT1, RBM44, FCN3, HEPH, TRAFD1, PRRC1, HSPA13, ZYG11B, CHRNB3, ZNF17, ALDH1L2, G6PC2, DDX60, C2CD3, TMT1B, RCN3, UMOD, GSG1, KRTAP24-1, INHBE, MMAA, ZNF674, CD1B, PRKAB1, FCRL2, GAS2L2, GTF2IRD2, ADAMTS20, PLEKHA8, GUCY2F, DBI, POPDC2, TRPM8, CNTD1, XRRA1, LRRC37A3, FANCL, SIN3B, CPNE1, AAK1, FUT5, ASB16, ADGRG4, ZNF479, ZNF569, GAL3ST3, ALLC, GPR142, CYP24A1, CIAO1, PCDHGA3, UTS2B, ADAM7, SLC13A1, FOLR1, CPNE9, RMDN3, TTLL3, GRAMD2A, YIPF1, RERG, ST8SIA5, SULT1C2, SYNE2, ADGRE1, NFXL1, RNF207, BEND5, HPSE2, PPID, FANCA, UNC93A, FER1L6, NOX5, MYH7, SLC28A3, ANXA13, TGM3, GLT8D1, GANC, ALK, CCDC141, CNTN6, TMEM255B, TNIP3, CFAP53, FGF21, H2AC12, PFAS, TAS2R46, FCN2, SLC9C2, RHAG, STATH, VEPH1, CCDC121, NDUFV3, MSH5, SLC24A4, ADAP2, OBP2B, UBXN10, ADA, MYH13, ATPSCKMT, GIMAP2, KRT6C, VWA8, MOCOS, MXI1, DMD, STRC, DEFB126, CHEK2, CYB5R1, NCOA3, RIMBP3, KIT, TCHH, ARHGEF5, PSG4, TPD52L3, TEX15, LAX1, MDC1, COL14A1, PDXDC1, TRMT5, ANKFN1, ZNF774, DBT, DNAI4, ZNF440, PNPLA7, PABPC3, INSC, LAMA1, COL15A1, GLDC, CD109, LRRC52, SAMD9L, SPATA7, MUC6, CENPE, MSRB3, IFI44, XKR9, AMZ2, ADAT1, VIL1, SPATA4, TTC16, NBEAL1, GTF2I, GNB5, AP4E1, CHIT1, NAT10, MCHR1, RMND5B, SPIN2A, COL27A1, F13A1, SERPINA12, ZNF547, IFI35, KMT2C, PLEKHA1, TEX14, ACSM3, TSPAN4, AOX1, QSOX1, DRC2, SPAG8, SPAG16, ASCL3, ATP6V1G2, PYROXD1, IFNB1, ADI1, ATG7, ECHDC3, MIGA1, TTF2, DRD5, PCSK4, ZNF85, STX3, HIBCH, NPVF, RAD54L, ZFYVE21, DCUN1D2, DYDC2, ZNF354B, CPXM2, BLZF1, ADCY7, CCDC148, ABCA6, FAAH2, ZNF260, NIBAN3, ANKMY2, NLRX1, KLRC3, FLG2, ACO1, PILRA, ABCA9, ZNF480, TRPV4, PDPR, FUT7, MTERF2, WRN, HNRNPLL, PANX3, NUP107, PARP15, ACTR1B, CEP70, YARS2, TBC1D8, CFHR3, PPP1R15A, PLCL1, STYXL1, DNAH5, TAS2R3, TTC22, GUCY2C, SPHK1, SYN3, VAX1, ZNF28, LMNB1, DUXA, MMP19, MAGEC3, ATP2C1, MLNR, RECQL, BTNL3, CD33, TMED3, ATP10B, ZNF662, TNFRSF25, PAM, S1PR2, FAM187B, RALBP1, PRB2, ACOT11, DEPDC1, GPR87, PCDH11X, CCDC89, ODF2L, MYH7B, ENDOD1, RIGI, GYG2, SRBD1, SOCS5, ZFP30, CCDC102B, FAM151A, TCF19, RTKN2, TTC12, SLFNL1, PCDHB3, GJB7, TRIM43, CGN, NIFK, CLU, CARD9, H2AC1, SMC6, ASIC1, TMEM270, FAM13A, GIMAP8, ADGRF3, SNX32, TAS2R41, NSUN4, RAD1, CLEC1A, HEMK2, OPN4, ZNF345, DDO, UGT1A7, CPVL, NUSAP1, TSGA13, CYP3A4, KLHDC7A, RBM43, NUP210L, MTHFD1, MPZL2, SDSL, MATK, ZNG1A, UBXN11, ZDHHC4, FDFT1, MYH15, GJA10, ZNF446, LYST, KRT83, ZNF616, GJA9, PRH2, TRIM45, FIGNL1, BTBD7, NEK11, GALNS, CNGA1, LONP2, PDLIM1, BBS10, TECTA, IRAK2, SLC8B1, TAPBP, WDR27, RIPK4, MS4A6A, ABCA8, GALC, CD36, CLEC18B, ZNF75D, PLEKHH2, TLR10, MMP1, MAPK13, USP54, BTNL9, LARP4, TRPM4, CSTF3, KIAA1755, RBP5, SPTLC1, RRBP1, WDR3, FASTKD3, RANBP3L, PLAAT1, DNAH3, CST8, GPR151, GALNT5, PRPH, FAT4, JMJD7-PLA2G4B, HABP2, AQR, ZNF785, ZNF93, PLEKHB2, LIPE, PROX2, DYSF, PNCK, RPUSD4, TRPM2, MAP3K15, SLAMF8, H4C4, CACNA1S, NOMO2, BORCS5, RFPL1, ALDH3A1, ITGB3BP, SLC35B3, DNAH2, IDH1, SIGLEC5, ABTB2, PHYHD1, ITGB2, PLB1, SELL, XPO5, LILRA1, ZNF235, NEB, DQX1, TGM1, TRIM54, FTCD, CDH10, TYRP1, ZNF678, SDK1, BACE2, PSPC1, ZNF846, WDR93, HGSNAT, SLC5A2, POLQ, KRTAP21-2, KIF15, LRCH3, CETN3, ABHD14B, ADAM29, RPGRIP1L, NANOG, CLCA2, CFAP92, UBQLNL, MTHFD1L, ZNF778, MASP2, UPK2, PPT1, DCHS2, QPRT, PZP, P4HA2, FANCB, MUC16, CCDC15, DDN, DNMBP, WDR5B, USP45, CAB39L, ZNF273, CPNE7, PBX4, H4C13, CSPP1, LSM5, KNTC1, ANGPT2, AFMID, MRGPRE, BIRC5, TAAR8, MCC, TCP11L2, GTPBP2, WDR73, SHC4, SCGB1A1, OAS1, LETM2, CASP4, FBXW8, EFHC1, CNGB3, IRAK3, TMEM81, MCM2, NUF2, PGAP1, HNRNPA1L2, SLC4A7, ZNF622, PTGES2, OVCH2, LBP, F12, SLC34A2, ALDH1B1, SLC66A3, LDHC, OXGR1, ZNF530, FBXW9, CYP4A22, LRRC42, FBXO24, CCT8L2, CCDC7, USP29, TMBIM4, TTC21A, CCR8, EMILIN2, GSAP, ADGRG7, FSCB, UGT2B28, ZNF786, PSMB11, KRT34, TMPRSS11E, SIRPG, FAM81B, STBD1, PANX1, CTSE, KLHL6, MYH1, HAO1, NOCT, COL13A1, POLK, FSCN3, H4C2, SARS2, ZNF660, KRT6B, SEPTIN14, ITGA6, CNKSR1, SP110, VWA3B, CT45A5, ZNF439, P2RY11, CILK1, PPP2R2C, RWDD2B, FRS3, GSTO2, IFNA6, KRT74, GSS, SPG7, RAD51C, DPYD, PCK2, GBA2, OTUD6B, USP4, CD180, TNFRSF13B, HOMER2, VAT1L, ZNF749, CYP7A1, HASPIN, ANLN, SAMD3, SERGEF, PNLDC1, OSBPL1A, PTPN22, BCDIN3D, GNLY, ZNF543, EOMES, CAPN9, ROM1, TMEM61, KLHDC4, PARP11, DEFA6, KRT82, SESN2, ATP12A, PSG9, ZNF491, MUC17, NQO1, VAMP5, RYR1, DNAH8, ASMTL, BMP8A, H1-6, IRAK1BP1, TCIRG1, SLC17A5, CMA1, FBXW10, POLR2J3, TREML1, CYP2C18, CLCNKA, NCAPH, JAM3, KLHL35, SLC25A21, KRT36, ZNF701, WDR49, BLM, NEUROG3, HELB, RANBP17, EIF4E1B, PLD2, CCDC83, TMEM52, ZNF713, SIRPD, CCDC87, POLE, CLTRN, MVP, LPIN3, OOSP2, CD84, ALG14, ERMP1, BCLAF1, PTGER3, AHNAK2, PLA2R1, ZNF611, LMNTD1, GALNTL5, CAMTA2, SLC12A6, TAGAP, ALPK1, CST3, PIWIL3, NSUN2, PTGER1, CA5B, UBA7, ZNF280A, GNAI3, EGFR, MYO16, THUMPD2, SLC37A1, BEST3, MYEF2, PGD, CPNE5, POFUT3, IFNA10, MYO1H, NAALADL2, SLC7A13, MAMDC2, TYK2, LARS1, PROZ, PCDHGA11, CNTROB, SERINC5, ADAM2, PRKCA, SUSD3, PGM3, PACC1, RTN4, LAMA2, ALDH18A1, GLUD2, FHDC1, ARHGEF4, ZNF253, CPA4, CR2, CUBN, TAS2R30, DNAJC16, NPC2, ADGRF4, EDN3, VPS13C, RIPK3, RASGEF1C, NCR2, LLGL1, EIF3C, ZNF681, IMPG1, NOP58, POLR2J2, FSD2, MYOM2, ZMYM1, LRRC43, SIGLEC11, OBSCN, MFN1, CALD1, VWA3A, GCA, APTX, ZSCAN5B, PALLD, DSN1, ZSCAN22, LY75, MBD3, SPG11, CFAP263, KIAA0586, LRRC8C, APPBP2, GPR84, ATRIP, ITPR3, SNX14, GOLGA8B, BDKRB1, XG, TMC2, PSMC3IP, CPNE2, DOLK, FCRL1, H2BC26, TPTE, KIAA1586, PNLIPRP1, GJB3, CD72, HYOU1, PTPN13, ANKEF1, PARP16, PDCL2, PPEF2, COL28A1, TRIM65, KIAA0753, CACNG6, IQCH, ASIC3, MID2, LAIR1, USP38, HESX1, TRIM48, SHPK, HEATR5A, RBCK1, IFI27L1, ZNF561, CENATAC, CETN1, LDHD, GGCX, PCDHGB6, TRIM15, ABCC9, KIF7, PGLYRP4, SFN, AP2B1, CEP72, PRSS36, CAPN10, ZNF224, SSX5, PRLH, ADGRL1, VPS13B, TMPRSS11A, GUCY2D, VRK3, GSTA5, CBX2, CDC20B, SLC1A5, ASMT, CNGA3, MS4A14, NOX4, MROH2B, TPRG1L, NUDT22, CRBN, HLA-DPA1, OSGEP, MRPL28, XIRP1, ZNF433, BBOX1, ANKRD23, TLX2, SACK1A, ABLIM1, ZNF528, ALKBH3, PTPRH, XIRP2, CYP3A43, PRDM9, RSPH10B2, DCTN6, BABAM2, TAS2R7, TBKBP1, EMC1, ABHD12B, PLA2G4F, GAPDHS, PVRIG, CARD11, PTPRR, CASP9, PKD1L1, PRKAR2A, JAK1, TNKS, SLCO2A1, GPNMB, SLC25A32, POLR1E, IFNA5, BCAP29, NWD1, TAS2R14, AACS, ZNF79, RNASE2, MTERF1, SLFN12, CYP2S1, NME7, ZNF551, ZNF135, NUP210, ASAH1, USH1G, PAPOLB, PSG8, PPAN-P2RY11, GMPR2, SERPINE2, KLRK1, CD276, ZFP37, AKAP7, KRT76, HRNR, HIPK1, SIRT4, DPEP2, MICU2, RHOT2, GUCA2A, MMP20, PPHLN1, SLC5A4, NIPSNAP3A, ANGEL2, KRTAP13-1, GLB1L2, ACP3, TRIM50, TRIM59, POGLUT2, ADGRD1, AEBP1, ADSS1, PCNT, FLT3, RNF40, RDM1, SPHKAP, ACSBG2, CLEC6A, LRRC39, ADAMTS4, CARD10, MAMDC4, ANXA11, FAM90A1, AFAP1L1, SLC49A3, PREPL, ANO7, ALG10B, MRPL32, ARL6IP1, SMYD4, ZNF35, LUZP4, TSHR, SNAP29, TRIM5, TLR5, SLC26A8, ARHGEF1, ZNF492, MMP27, SUMF2, ZNF587, NXPE4, SNAPC5, PDE11A, SPINK7, TRIM49, MMACHC, MME, SHROOM4, RSPH1, NOL3, PHLDB2, CFHR5, POF1B, ZWINT, FAM111A, BCL2L14, CRYZ, LYVE1, SEC31B, LARS2, CRISP1, NLRP13, MOCS3, LILRA5, TTC33, RERGL, KIR2DL1, RNF217, TTC5, TBC1D28, POU6F2, UGT1A10, IL17RB, STOML3, SLC3A1, EXOC4, ATG12, CPS1, IL20, WDHD1, ENAM, NRSN1, ADAM23, NOSIP, ZNF813, ZNF765, PLEK2, ENTHD1, CYP3A5, ITSN2, OTOP3, TIGD6, RNASEL, AOAH, RAD51AP2, SPTLC2, TMUB2, TIMELESS, ACADM, FBXO3, DOCK7, A2ML1, ZNF780A, CDKN2B, RIMS2, NPBWR1, MYBPHL, CTNNBL1, LCN2, LDHB, TTN, TRAF5, FMO4, IRAG2, COL11A1, MAP7D3, SETD6, NDUFA8, ADCK2, ZNF443, PDCD11, TMEM128, CYP2J2, CD207, PPIL2, SNX29, MS4A12, PLEKHG2, TACR1, DDX52, NECAB2, LRRC46, ZNF233, PCDHGA2, CAPN11, WASHC5, NEIL1, LRRC3, MMRN1, RANGRF, KRT25, MADD, AKR1C3, H2AC14, ZNF215, RBM23, ZNF493, ADAM20, RLN1, PRSS3, NDUFAF4, ZBTB9, AKAP13, TRMT10A, SPNS3, GZMA, SIGLEC12, TMEM87A, SEC31A, ZWILCH, PCSK7, HERPUD1, RLN3, ZBTB21, P3H1, NTHL1, GML, TCHHL1, VPREB1, ATG4D, UNC5CL, METTL13, STXBP3, SFXN3, CEMIP2, HP, MOCS2, ABCC10, GTF2F1, TMPRSS4, SMYD5, CCDC78, LRRIQ1, FLAD1, OLFML3, GHR, PRDM2, GLCE, HYCC1, CPAP, TIGD4, RHBG, WASHC2C, DEFB119, CHRNG, LRRC55, CALB1, EEF2KMT, PKHD1, TRIM67, DNAH10, TK2, PLA2G4D, SATL1, CACNA2D4, ZNF347, P2RX7, ACOX3, GJB4, ANKRD22, GP1BA, CCDC127, HHIPL2, ADCY10, RETSAT, ZNF675, PCDHB11, GEMIN4, IGSF22, AKIRIN2, ASAH2, CREM, H2AC20, NCBP1, GNAT3, NKAPL, GTF2H5, GTPBP8, TTC4, ME2, CYP1A1, KIR3DL1, PDE4B, ZNF431, ZDHHC13, MFNG, HPSE, DGKG, PBLD, FBXW10B, LMAN1L, METTL3, PTGIR, MYH4, SLC68A1, GDPD4, SEPTIN4, ITGA7, CES3, MS4A4A, PADI2, C1QTNF9, TARBP1, PLAAT4, LRRC8E, TNFRSF10B, ACOT12, LCA5L, ASB8, IFI44L, MEI1, APOBEC3B, H2AC16, ZNF571, OTOL1, AMOTL1, VPS13A, OTOF, ALOX15B, NHERF4, RAPGEF3, GPR155, USP6, TTC23, POMT1, CALCB, GPS2, ITPRID1, CCDC62, DKK3, TMEM176B, TACC2, ITIH5, AMPD1, DAXX, CCDC38, PHTF1, SLC25A23, MAN2C1, NBEAL2, TBCC, DRD3, ZNF567, GTPBP10, DHODH, MEOX1, AHSG, NFAM1, DYNC2LI1, LDHA, GDF9, TNFRSF10D, SMCHD1, ZNF133, ATP6V1H, CA1, RBL1, IZUMO1R, SLC36A2, GH2, OGFOD1, NLRP14, CSF2RB, ZNF267, SNAPC1, HJURP, CMYA5, TMEM59, RMDN2, PTAFR, TMT1A, KRTAP19-3, SIDT1, DLL3, RHD, TNK1, VENTX, BLTP1, KRT81, NIF3L1, RASGRP2, LRRC58, PRRG2, GARIN5A, FGL1, CCDC150, H2AC4, ROPN1L, TIPE3, DARS2, CCDC66, CDCP2, CA14, B4GALT6, KALRN, ZNF182, OAS2, PSG6, VNN1, ZNF544, LAMC3, BGLAP, GSDMC, IFT74, TLR2, CLEC4F, ZNF519, IL18RAP, SEPTIN10, HYDIN, PSG5, ADAM18, INTU, THNSL1, SLC37A2, ABCG2, TXNDC11, NPFFR2, NTSR2, CNKSR2, FUT2, MPL, EIF2AK3, AGXT2, TBC1D5, CCDC51, KRT15, IFIH1, ETFDH, IFT81, PTPRM, RFPL4B, SMYD3, SEC23A, RTP3, STXBP5L, GABPB1, GLT8D2, KLHDC1, BTN2A2, LDLRAD1, MEPE, GALNT12, SACK1B, ISM2, SYTL1, MBD4, EXO1, CNNM3, LIPF, ITIH2, TREX1, SYT8, PLA2G4E, ANKRD30A, SPDL1, MARCO, ADAM9, NBPF20, MLKL, MOGAT1, LXN, ZNF451, MYO3B, PSG1, ACSM4, HMCN1, CER1, TMEM31, ZSCAN32, ADPRH, LILRB4, CAPRIN2, DUSP18, SERAC1, ZNF804A, NUDT1, TMEM156, OC90, SMR3B, DNAH9, ETV7, CDKL2, PCDHB4, EPHA10, EVI5, ZIK1, ITGAD, ADAM22, LPO, CCDC59, CYP2D6, ZNF334, HMMR, ZNF835, SFXN2, TRNT1, WDR31, ZNF417, INHBC, TAS1R1, NLRP8, TMEM62, NGLY1, PXDNL, TCHP, GGA3, MYH8, APEX1, BRIP1, NSUN6, TEP1, TMEM171, SYNE1, PIWIL2, DSP, GOLGB1, SLC12A4, KCNJ15, CYYR1, TULP4, DTWD1, AIPL1, NLRC4, C1QTNF3, ADAMTSL1, TNFRSF10C, CEP192, CMKLR2, ADAMTSL4, EPHX2, TAAR2, MCM9, CLCN6, JAG1, BFSP1, FETUB, UGT1A3, TBC1D15, ZNF514, INSRR, PARP4, ZNF556, MMP21, RAD18, DNAI1, ZNF77, LRPAP1, GCKR, AMY2B, MYOM3, ZNF559, XDH, RAG2, SLC10A1, DLL1, EFCAB5, CCDC97, DENND2D, ME1, PTCH2, ADGRE2, PCDHB10, ZNF222, CSMD3, DST, CPT2, CFAP58, SP100, ANKRD35, ZNF254, PLA2G7, PIK3R4, PTGER2, TEX2, ARMC9, NIBAN1, HACL2, GTF3C3, CHD1, IL12RB1, H2AC15, DDX60L, ZNF596, DNAJC12, ATP5PO, ZNF790, NGDN, MTIF2, DFFA, SOAT2, FANCD2, ZNF335, PI16, ACOT6, ANGPTL6, BMAL2, MMEL1, AKR1B1, ZNF227, CD63, ZNF45, CCDC73, NUDT17, MAP3K4, DPY19L2, CD300C, H4C12, SERPINA10, GPRC5A, MRM3, SOSTDC1, ECHDC2, MCUR1, ZNF618, ATM, PLEKHG4B, SPAG17, SLC22A25, SIGLEC1, PDE3B, SPRR1B, RPS16, LTC4S, NPY2R, NBAS, ZNF343, DPRX, NOC3L, CRYGA, CHPF, TMEM18, PPP1R16A, PTCHD3, KATNIP, BYSL, NDUFB3, TEX13B, KANK4, ALDH6A1, TULP2, SVOPL, CCDC39, GIPC2, ITGA3, CD300LB, PIGG, SAXO2, ELAC2, UBE2U, PLA2G3, ZFYVE16, SH2D4A, PFKFB1, SLCO1A2, PLP2, CHCHD4, PARP3, FANCM, DXO, MSH3, LILRB1, R3HDML, ITIH1, CYB5D1, SLA2, C4BPA, ZNF655, TAF1C, STX8, LY6D, LMBRD1, PIP, PLCB2, DVL3, ATR, BRCA1, HSPA6, LRRIQ3, PCDHB14, FHIP2A, STX6, MRM1, RETNLB, ALG5, SKIC3, CAPG, NACA2, CEACAM7, KIF24, DDIT4, FCHSD1, PCDH15, DPY19L4, GPAM, BAG4, CHST5, IFT172, GIP, SERHL2, BPI, SLC43A3, GPSM2, FXYD4, DHX58, DNAI7, ODAM, VAV3, SLC44A4, SLC6A18, AHI1, AKR1B10, CIMIP2A, RHBDL2, RAB41, SH3PXD2B, PCDHAC1, QSOX2, MYH11, PTCD3, WDR72, MMUT, BCAT2, CD22, FCRL5, CCDC107, PCSK1, EFCAB6, DIAPH3, CC2D1B, NOX3, FCGR3A, GARIN4, TOGARAM1, SIGLEC10, ACTR8, ANKRD26, ROPN1B, ACAD11, TRMT11, ZNF506, BAIAP2L2, DHCR24, CLCN1, KCNIP2, NBPF14, SDCBP2, B4GALNT3, SLF2, IQGAP3, ACRBP, TBCE, BHMT2, FAM161A, GARIN1A, PROKR2, HHLA2, PAPLN, P2RY4, ZNF613, ZSWIM4, THNSL2, WDR17, NUBP1, LMO7, GUSB, SIAE, SCRN3, ZNF620, LRRC31, ADH5, MEP1B, HTR3E, USP35, GOLGA3, KCNH5, ZNF721, CTH, QTGAL, SAMD9, ULK4, KRT72, OLR1, SLC39A7, GLIPR1, CTPS1, TRIM37, TTLL5, NIPSNAP2, SNTB1, RP1L1, ZNF875, ZNF256, COPS4, SCN4A, AOC3, MOGAT2, KRTAP10-8, GLB1L, MS4A5, CROT, RELN, ZCRB1, CROCC, PIK3C3, PSG2, TMPRSS11B, TP53AIP1, MOV10, HSD17B13, PDE9A, TRIM31, RRP8, TPTE2, DISP2, C6, CYB561D2, COASY, KRTAP6-2, L1TD1, MASTL, ZNF772, KCNRG, ZIM3, CRYBA4, PCDHB1, VSIG1, ITGAM, PRKAG3, CLSTN2, TMEM144, PSPH, SSNA1, SLC43A1, RBKS, ST6GALNAC1, BRCA2, ERO1B, DRC9, DEPDC7, UQCRB, LGALS9C, ACBD4, AVPR1A, SLC5A1, DDX25, AHCTF1, CFAP52, GALNT14, MRPS18C, GSTA2, ASPN, MYO1C, CCNDBP1, DHRS9, KRT35, CTSB, EPHA1, TGM4, AKNA, FOCAD, PATJ, ATP6V0A4, AOC2, DMGDH, NPC1, SPOCD1, SAXO1, EEF2K, SDHA, FAM124A, ZMYM5, SCGB1D2, EVPL, RNPEP, TRIM63, CDON, ANXA5, SLC26A7, TMEM44, ZNF33A, HOXA3, CLRN1, ZNF808, FRMPD2, ADAT2, OMP, APOL5, SYNGR4, SEMG2, CNTLN, TOGARAM2, SPHK2, TRIM60, GTF2H2C, CCDC110, LARP7, COIL, KRT38, PON2, IFIT1, IL4R, ALOX12, RNF19A, MAST3, ZNF83, PAH, RTL4, FTHL17, ACACB, CRELD1, ZP2, ZFP69, RRH, GBP7, ZUP1, NUDT6, SHKBP1, APIP, PTPN7, LYZL2, CCDC183, SBF2, DIS3, COL9A1, ADAMTS14, ACSM2A, TAAR5, LCE3E, UPB1, CCDC14, HKDC1, ZNF546, FCGBP, NPHP3, TKTL2, KYAT3, SACS, MIB1, ZNF57, ZNF667, CAMSAP1, ACOT8, FARSB, DSG4, MCTP2, PPFIA1, SERPINA1, LNX1, F2RL1, CD5L, NOTCH4, DUOX1, RUFY3, TMPRSS11D, STK32A, ERN2, SERPINB4, XKR8, SERPINA4, RNF168, TET2, ARHGAP9, CXCL6, AGR3, TUSC3, YWHAE, NOSTRIN, DHTKD1, GRB10, LPA, SRL, TTBK2, MOS, ZNF432, SLC30A8, MX2, ECHS1, LILRA3, STARD4, ERCC2, LIG4, DNAJC15, CCDC81, AADACL2, ASPH, COMMD10, CRNKL1, THAP5, MPPE1, ACSBG1, SYCP2L, QPCT, SLCO1B3
